Gene lists read by software from the paper's tables and supplementary files (Rummagene). Names were converted to human gene symbols, whatever the organism studied; row order is not kept.

Genes (10): ALOX12, CCKAR, COL1A2, DSC2, MEST, RASSF1, SPDEF, TAL1, TRIM29, VAV1
Column: NIHMS60889-supplement-1.docx-0-Human_gene
Caption: regions surrounding RASSF1A and COL1A2, were selected for analysis by direct bisulfite sequencing (Figure1, **Supplementary Table S1**)  Supplementary Table 1. Selection of differentially methylated human sequences and their mouse orthologs for investigation. Genes selected met the following criteria: (i) the human and mouse genomes harbored orthologous regions (Supplementary Figure S1A), (ii) methylation changes in human tumors affected multiple CpG sites in the region surrounding the array-associated probe site, and (iii) the average methylation levels at these additional sites were strongly correlated with the array site in human samples (r2 >0.70; Supplementary Figure S1B). The probe sequence used to assay the human CpG site of interest on the Illumina GoldenGate Cancer Panel I methylation array was extended by 50bp proximally and distally using the reference sequences provided by Illumina. This extended sequence was then compared to the mouse assembled genomes using the Blastn algorithm (no filters) (www.ncbi.nlm.nih.gov/Blast.cgi). Orthologous regions of the mouse genome which mapped to the expected gene were identified for further analysis and suitable primers were designed to assess similar sized homologous regions in mouse and human DNA. The positions of the bisulfite sequencing PCR products relative to the transcriptional start site and the number of CpGs analyzed for both are shown. *There is no equivalent mouse transcript to the human transcript used for MEST

Paper: PMC4386991
